Paper: PMC5470989 (part 10 of 11)
Gene lists read by software from the paper's tables and supplementary files (Rummagene). Names were converted to human gene symbols, whatever the organism studied; row order is not kept.

Column: oncotarget-08-34534-s017.xlsx-late_stage_low-Genes_exclusively_downregulated_in_late-stage_cancers_compared_to_early-stage_cancers_in_a_single_cancer_type
Caption: Moreover, we identified a number of genes exclusively dysregulated in a single cancer type (**Supplementary Table 31**)
Genes (1564): KLK14, TSPYL5, AMPD1, FMNL1, UGT2B15, PPP1R3C, CHRND, DPY19L2, ACSM2B, DNASE2B, LMOD3, POU5F1, PER1, SRPK3, DNAAF6, APOBEC4, UCP2, RUNX2, RAMP3, CLDN14, CYSRT1, USP2, TRAF3IP2, CD5, SLC1A1, MYOM1, C14orf180, LRRC46, NXPE3, SELP, ATP6V1G3, GLTPD2, PIP4P2, TRDMT1, CX3CR1, KLF8, VSTM2A, ZSCAN1, ACAT1, AGPAT4, C1QL3, CHRNB1, KY, LRRC8D, DGKD, LIME1, DPYS, UGT2B7, TNFSF13, VWA3B, PCDHGB5, BCL2L10, GJB1, ARHGEF19, UROC1, SERINC2, PSD4, C20orf203, HOXB8, ZG16B, PGGHG, EPHB6, SLAIN1, RGPD1, ZNF208, TMEM163, DNAJA4, PROM2, FRAT1, LDLRAD4, ACOT12, SBF1, CECR2, AMDHD1, NRROS, HDAC7, PYROXD2, C8B, LMBRD1, ITGB8, TSPAN10, PRKCB, SLC25A15, SPTBN5, HYDIN, FLI1, PCK2, PAQR5, BMP6, CYP27C1, BHLHE22, SLC22A25, GSTA2, KRT7, EXOC3L2, PSORS1C2, CIMIP5, SEMA6D, ICAM3, GUCY2D, RESF1, CALCR, OGDHL, DMRTC1B, SNX20, BHMT2, DRICH1, ZNF844, LCK, P2RY4, FABP4, CLCN4, CFHR1, MTLN, DDO, MYLK4, SLFN11, LIPE, AMY1A, INTS9, JAML, SCN2B, TM4SF5, MASP1, LFNG, EPHA7, KCNH7, DIRAS3, SULT1C2, H1-0, MAOA, FUOM, CYP4B1, CFAP73, ACSM6, CNTRL, SERPINA5, ZNF331, TPO, PTPRO, ZNF98, KRT1, OXT, EEPD1, GFRA2, GPC4, CFAP276, HPD, BIN2, SYN3, GATM, GIPR, ANKRD23, SARDH, DUSP15, PAIP2B, ZNF772, ZFP28, APOA2, ADAMTS8, IL36R, CYP8B1, TTC7A, CTSF, RSPH14, SOWAHB, TMEM61, CLEC10A, EMCN, RDH5, JARID2, CHL1, CEL, IGSF5, PCP2, MOGAT3, ULK2, ICA1, MYH4, SPAG6, RPH3A, SLC22A13, AADAT, ACKR1, C10orf71, C19orf18, PLEKHH2, KRTCAP3, SDCBP2, PTPRG, HSF5, UGT2A1, CYP39A1, PAX2, ADAP1, GALR1, GPR83, AGMO, LINGO2, MICB, AFF3, RNF43, ILDR1, MTF2, GRAMD2A, GAB1, CASQ1, SLC4A11, ENTPD3, SSTR5, TCTA, BAMBI, ZNF501, PTBP2, SLC25A47, GIPC2, ZNF22, FANK1, CDHR1, FLVCR2, IQGAP2, STARD10, KLHL6, TEKT1, PKIG, CFHR4, SACK1C, AKAP5, SLC7A6, CSF3, MYH1, HNF1A, IKZF1, OAS1, CYP2A7, CCDC154, MYBPC2, CFAP45, PM20D1, UGT2B28, SELENBP1, DEPTOR, PIK3CG, LRRC36, SPMIP4, FLACC1, SLC15A1, ANKRD66, ALDH6A1, HSD11B2, KCNA7, DUOX2, CLCA4, F11, UGT8, TACR1, GPR18, ABHD11, HRG, SLC46A2, HS3ST1, HPGD, MMP15, MTUS1, ICOS, PF4V1, PLEKHA7, MYO5B, FCRL3, SH2D3C, SMAGP, CYP7A1, RBM20, LRRC34, FGGY, CNTN4, TREML2, RAP1GAP2, CCDC9B, IFIT1, TSPAN1, MYB, MYL1, BSND, M1AP, OTUD7A, ARHGAP45, CALN1, ZSCAN4, WFIKKN1, VNN2, TMEM98, CD96, PERM1, FNBP1, NDRG2, SLC6A14, ZNF671, LCP2, ERICH5, GPR62, TFR2, KLHL11, CAND2, KCNE3, HOXB5, SLC43A2, TCAP, MYCBPAP, ARHGEF6, RNASE1, MTURN, NBPF1, CASZ1, ADAMTS19, COX6A2, KCNJ3, MAPK10, ZNF560, HHATL, ANKFN1, CCDC146, RADX, SIAH3, COL21A1, C11orf52, SLC26A4, ADGRF1, TMEM139, ERN2, SELL, MYH13, HRC, CBLC, DMTN, TNFRSF13B, DUOXA1, NKAPL, SKIDA1, HERPUD1, MOSPD1, UNC79, MROH8, GLDC, TAGLN3, ARHGAP26, EIF4EBP3, GNMT, JMJD7-PLA2G4B, P2RX6, WNT1, ZSCAN18, PITPNM3, ZNF502, SAMD13, ZNF549, GALNT9, OTOA, STAR, GPR39, PSIP1, TMIGD2, GNG2, TRABD2A, ZNF418, PRR29, TSPAN32, KLRB1, ABCA9, DNAI3, NOSTRIN, SSH2, WFIKKN2, DCST2, TSTD1, IFNLR1, A1BG, BTN3A2, PIP, CTF1, TMEM101, PTK2B, TBX1, MAP2K6, TMC7, ZNF572, C6, CHST9, DACH2, OCA2, KLF12, SYT10, AKAP3, GAB3, PAK5, UGT2B4, KLHL3, SCN10A, ATP8A2, DLG2, MAK, MOGAT2, CAPS2, FBXO33, ARL14, SHROOM3, SLC16A12, DOCK8, LBR, TAFA1, SLC22A6, CATSPERD, PLEKHD1, DYNLT4, DRC1, PROZ, CD3G, ASPDH, BARX2, RGPD8, PYY, KHDRBS2, PLPP2, RASSF6, GPD1, C10orf105, ADGRF3, TMED6, SLC28A3, COX6B2, PIK3R1, TTLL2, SCARA3, IGLL1, TRDN, MIMS2, ERAP2, DNAH9, ROPN1L, CD300LF, DMBT1, LURAP1, HAAO, DPEP2, PPP1R3G, HSD17B13, LDB3, PLAC8, LIX1, SLC2A12, MYH6, F13B, ZNF793, CRPPA, APOC4, NKX2-3, CSRP3, HACD1, TBC1D1, RIBC1, PARP15, SLC1A3, MIA, HAS3, SEMA3G, ACE2, CCL28, LPXN, LMNTD1, KRTAP5-10, MYH2, ZFP69, TARP, AQP4, GLRX, MYBL1, VAV1, CRYGN, SLC16A6, SH3GL2, PHETA2, CYP4A22, C3orf18, CRACR2A, NKAIN3, GNE, PPFIBP2, RPP25, KIF21B, PKD2L1, MAP7, PPM1N, TTC22, EPPK1, ZNF541, COL6A5, CACNA2D3, GIMAP6, KLHL40, SORCS1, AJAP1, SEMA3E, NFKBIZ, XIRP2, LCP1, NLGN2, CEP128, CCDC181, INCA1, KCNH4, VAMP1, ZBTB7C, TTC39A, IGSF22, KIF13B, TSPYL1, TRPV6, TSKS, CARTPT, ALDH8A1, KAZN, ARL11, ZNF763, EFNB2, SHISA3, CARD6, TEK, DGKA, TTF2, HAO1, PGCKA1, SLC6A16, CCDC68, SOX17, ZIK1, CLDN8, CFAP58, NKAIN2, APOM, KCNJ13, PLEKHG6, ADCYAP1, PPP1R36, AGAP2, NR1I2, ZNF229, PALMD, PXMP4, ARMC3, LY6G5B, TMOD1, PLCD3, MCF2, AQP3, TINAG, NIPSNAP3B, MAPKAPK3, KLHL32, SLC25A35, SH2D1A, MS4A15, FAM13C, ERICH3, TRAT1, RAB19, TAGAP, DNAH12, PIPOX, LYNX1, ZNF84, TUBAL3, FAM81B, PTCRA, SH2D1B, TBX22, TPK1, SAXO4, CAPN13, CYP4F12, ANGPT1, SLC14A2, SLC27A5, VWA3A, LENG9, SULT1A2, IL17RB, CCDC160, SCGN, FOXJ1, MBLAC2, PRRT4, RAB37, SNURF, SLC8B1, JHY, RIIAD1, CD4, IGSF11, KCNK6, MSX1, CHRNA3, HMGCLL1, ST3GAL5, PITPNC1, SCGB3A1, ARHGEF16, TRIM50, ARHGAP8, FCRLA, LRRC39, ZNF540, STAC3, AGBL2, TRNP1, DSG2, PLAAT3, FOS, LAIR1, PCDHA13, GAPT, FAM181B, CORO1A, KCNA3, KCNMB4, ZNF285, SLURP1, MS4A2, LRRC71, GRAMD1C, ZNF665, FBXO5, SHISA4, PIK3IP1, TSLP, DCDC2B, ANO4, FKBP1B, C22orf15, ZNF677, CCDC39, PDE10A, HEBP1, HOXB6, RALGPS1, ZNF415, EPS8L1, SFTPC, PPP1R3A, RASGRP2, GYPA, SLC17A2, GRM5, CFD, PKNOX2, KCNK5, CD300LG, TBC1D4, LIN7A, SLCO1B1, MYOT, FBXO16, RGS10, TNNI1, C1orf87, AOC1, CDIP1, EML6, SLFNL1, TCF12, MTUS2, SLITRK5, CFHR3, SDK2, PLA2G4A, SULT2A1, RASL10A, MUC5B, NMNAT2, HDC, ZNF625, CCR7, CXCR4, RS1, CCL16, PIK3CD, MYBPC1, ADCYAP1R1, MYH3, SLC39A4, ALS2CL, FAM149A, KCNE1, CCDC198, STAP2, PASK, CTSA, RORA, CDHR3, FER1L6, ADH4, IRS4, SYTL1, NMRK2, AKR1E2, ARHGEF37, LGI3, MYOZ1, TRAF3IP3, NCR3LG1, GPER1, MRAP2, CLDN3, SKAP1, FZD9, ATP6V1B2, CKM, KIT, SERPINB9, PLCD1, DSP, GPR17, EHHADH, SOWAHA, TPPP3, SATB1, ACTA1, SPN, ENO3, NALF2, CFAP53, CCDC60, CFAP161, DCAF4L1, KCNAB1, TMEM140, SHMT1, LRRC75B, B3GALT2, LRRC18, MCUB, COQ8A, CMYA5, C17orf107, BCL2L15, DMRTA1, LBH, ARHGAP9, SAPCD1, RSPH1, SLC6A18, ZNF662, TFF1, GALNT7, SERPINF2, TRIM10, TRIM15, TMPO, SLC7A4, RASGRP1, CNTN6, DPF3, EFCAB6, KCTD19, DEFA1B, TMPRSS13, LTK, PLA2G3, NHLRC4, SPMIP6, FHDC1, TNFRSF13C, LRP1B, ZNF366, ISCU, STK36, BEST4, CAV3, NELL1, CHIT1, RASSF5, CCNP, KIF9, CYP2U1, ANXA3, ITGAL, RNF125, ADAMTS17, RSPH4A, REEP6, USP44, ANXA4, UGT2B10, IRX3, KCND3, ATP1A2, SEMA5A, ASGR2, FAM3B, CRHBP, ETFDH, RANGRF, CFAP107, IL12RB1, CLUL1, KLKB1, MFNG, GPLD1, NR1I3, RHCE, CASP1, SLC22A16, SLC8A3, SPP2, CCDC13, ZNF320, RAC2, SLC26A5, ABCA6, LILRA4, ELP3, NTF4, H4C8, TEC, CFAP90, CNMD, ST6GALNAC1, SLC26A9, SNTN, ZNF177, S100Z, DIO1, IL16, ROBO2, CFH, TMEM178A, SDC4, GKAP1, SLC22A1, ZNF101, CGN, PADI4, MAPRE2, C1orf226, PJVK, PTPN22, CD164L2, MYOG, EGFL8, MORN5, MYH7, AADAC, RPS6KA6, ADAMTSL5, TCP10L, CYP4F22, FOXI1, TRMT9B, SPTLC3, SERPINA10, ZNF433, PCMTD1, RPS6KA2, HSPA4L, GRAP, TNFSF10, ABCC6, ATP10B, WFDC12, ACER1, THEMIS, FOXI2, SLC5A7, SESN1, RERGL, ZNF789, PDK2, SAT1, PANK1, ERVFRD-1, GPR174, PDE8B, SIPA1, LECT2, TTC24, RTP5, SRR, SLC10A4, ZNF440, ZNF547, CAPG, CHADL, LILRA2, MSMB, FZD1, CD200, CHGB, XBP1, SLC9A3, FAAH2, RCAN1, DUOXA2, KCNRG, KIF19, LRRC43, EPB41, WSCD1, GCM1, CFAP70, ABCD3, ZNF396, FBXL17, HEMGN, SBK1, HSF4, CCSER1, SLC7A9, KLF4, FITM1, ZNF660, CCND2, PALM2AKAP2, DEGS2, CABP4, KCNK16, COBLL1, ADGRV1, ELMO1, FCN2, OVOL2, DPPA4, REG4, ZNF211, GOLGA6L10, FGD3, PTER, TMEM114, TMC5, CRACR2B, ARHGAP15, DTX3, CCDC33, FERMT3, SPMIP8, SLC38A4, TDRD6, LRFN2, PDE2A, MYH14, SLC30A10, CD79B, DNALI1, SYNE4, FUT2, RBFOX1, RASGEF1B, ODC1, SORL1, NLRP11, FBLN7, OXCT2, ARG1, INPP5J, CCDC69, SLC7A3, FGL1, CNR2, PTPRN2, GP5, SLC4A1, FAM216B, ZNF582, PTPRB, CXCL6, MATCAP1, CD69, SPRY3, GPM6B, PEX5L, NKTR, UBE2J1, STK33, AMIGO2, INKA1, GDA, ADHFE1, EDEM1, ENPP5, DRC5, CCN6, TUBB1, ALPK3, TMEM25, SLC46A3, SLC4A4, ARHGDIB, P2RY8, RBBP8NL, CKB, PLCH1, DENND1C, CFAP77, NR3C2, CNGA4, NUTM2F, PON1, PARVG, TP63, GATB, CFHR2, ZNF491, PLA2G7, OPALIN, SLC13A2, KCNH8, LRRC74B, PCDHB15, RIDA, RYR3, PLGLB2, ZNF154, PAPLN, FAM86B2, RLN2, TMEM174, RND1, SMTNL1, LHFPL3, RIMS2, ARHGAP30, BMERB1, FCRL1, TTR, RAET1L, OTC, LACC1, PZP, SYTL2, MUC2, TTC21A, PON3, WFDC6, TMEM156, RETREG1, STX19, SECTM1, GLYCTK, CACNA2D4, IL12RB2, ESYT3, CYP3A43, CLYBL, HES5, TNFSF8, STX18, DNAJC28, OPRK1, CBY2, PHGR1, SLC29A1, ZNF544, UQCC1, FLRT1, NRAP, ZFP3, RFXAP, CRIPTO3, PRRG2, PLA2G12B, MYADML2, CLIC6, CUBN, ALB, SYCE3, CFAP96, FUT5, TTBK1, IL36A, KRTAP5-8, TP53AIP1, BCAM, SERPINA11, TTC39C, F7, DNAH2, SPINK4, CFAP46, CACNB2, IMPG1, FN3K, CREB3L4, CRIPTO, SLC38A11, HS3ST5, ZNF132, CFHR5, ACAA1, ASPA, CFAP100, YIPF7, GP1BA, CYP2A6, MAP3K19, IKZF2, DYNC2LI1, EDN2, TMEM42, ODF2L, FYCO1, PLEKHG7, FYB1, FAAH, CHAD, TLDC2, VPREB3, DAZ1, NAALADL2, SYBU, GABRG1, CDR2, GALNT4, C16orf86, ABCA10, AGBL1, CABP1, HCAR3, ESR2, LNP1, AQP5, PRSS16, GALNT11, SELPLG, PATL2, PLAGL1, ASGR1, INSYN2B, PKLR, MPV17L, TNFAIP8, WNT8B, SLC3A1, SLC2A2, ANGPTL3, CEBPE, PLEKHB1, PDE6G, DRC11, KCNK10, ASPG, RNF180, C9orf50, C11orf21, SEC31B, NMT2, ZNF234, SLC51A, NFKBID, SLC9C1, SELENOV, ACAD8, ANKUB1, SNTG1, CHDH, SDHA, SLC15A3, RAB20, WDR31, MROH9, GLYATL1, GRID2IP, ATAD3C, GPCPD1, SLC22A7, SYNGR1, BPIFB1, KCTD14, ADGB, TOP2B, SMYD1, GRAP2, SYNE3, SGSM1, S100A14, HLA-G, HR, ADAMTS13, MDM4, PLS1, CA3, GFI1, SLC39A8, ESRRG, SLC22A12, CRIP1, ORM1, LY6D, GALM, RCBTB2, PDSS2, DOCK5, PACRG, RANBP17, SLC10A2, SIM1, HEPACAM2, LPL, KCNS1, CIMIP2B, TFAP2B, ID4, CHD1, NLRC3, CLEC9A, UBASH3A, LCT, RCSD1, HSD17B11, TMEM38A, AQP12B, GRHL1, COL4A4, ACSM5, STAG3, TCF7, ASB12, CYP2C8, TET1, GRK5, BDH1, MTA3, LRRC56, ACSM2A, NOXA1, SLC26A7, CA6, LRRIQ3, CFAP141, IL27, ECT2L, GATA3, MYOM2, LMOD2, RTKN2, SLCO2A1, GPR55, RIMS3, PVRIG, SSTR3, EPPIN, ITK, ERLN, HPDL, DEFB4A, GALNT3, TTLL10, AGXT, CMTM3, CCDC178, TESPA1, ITPRID1, F9, PILRB, TLR7, CATSPERB, CYP4Z1, EIF4E3, CDH4, UTS2R, CATIP, MEP1A, AMN, PDK4, FAM169A, PTGDR2, SLC47A1, SERPINC1, LRIT3, MSH5, TENM1, ACOXL, SLC1A2, SLC10A6, HBG2, MYO15A, MLLT3, MYCN, GRIA2, RASEF, LTC4S, L2HGDH, DMGDH, SLC49A3, ACMSD, CD5L, RAB3IP, LRRC4, ODAM, ACSL5, GBP7, AKR1C4, LHFPL7, TNF, SDR42E1, SMIM24, IL5RA, ABHD1, EVC2, MMP26, MGAM, SGSM2, TREML1, FCMR, MYOZ2, KBTBD8, SPA17, ALDH7A1, PDE7B, SOD2, MYF6, AGA, MFSD6L, WAS, ZNF577, IDO2, SMIM5, TLE4, TSSK4, TFF2, PAFAH2, GIMAP2, MAPK13, SPAG17, CENPV, ZNF804B, SHISA2, LRP2BP, CIBAR2, SPINK7, TNS4, ORM2, FLT3, WFDC1, C6orf52, ANG, NXF3, SMAD6, CLEC17A, CXCR5, EVL, FAM78A, ZNF681, SCGB1D4, ENKUR, DTHD1, SULT1A1, MYPN, CYSLTR1, PLEKHN1, SATB2, FCHSD1, B3GNT7, KLF13, FSHR, CLEC2B, LDLRAD1, PTPRC, LZTFL1, HACD4, HPX, TXLNB, DST, CAPN14, PRKACB, DMRTA2, NICN1, ARRDC5, CBR4, CCDC170, DYNLRB2, GLS2, CYP2B6, NUCB2, RIPOR3, ARMH1, NAT8, EVA1C, SCGB2A1, ATP1B4, ID1, NFE2, CYP4V2, DMC1, AKAP19, ST14, CAPNS2, TFPI2, CLXN, TBX6, NLRP9, ZNF280D, ATG16L2, MMRN2, APOF, CAPN9, COLEC10, EBF4, LMTK3, PPL, RHEX, HPN, SCN3A, ANAPC4, GRM3, DGKE, CRACDL, RSPH10B2, GRIA4, FBXO40, KCNJ5, BANK1, NT5E, SCML4, DGKI, INTS6L, MIA2, SGPP2, SLAMF1, FRMD3, DHRS1, RAG2, FGF13, SLC10A1, TRPM4, AKR1D1, VGLL2, MUSTN1, NR0B2, SNRK, C16orf54, CHN2, SLC25A34, IRX5, SLC22A10, VMAC, GPSM3, HPGDS, BEST3, GDF11, MYL11, TNNI2, PBRM1, TNNI3K, ZNF432, CD247, TBX3, DRC2, ANK3, TEKT3, TTC9, IFI27, PEX11G, PROM1, ODAD4, ANKRD6, CD37, TFAP2E, GLYATL2, BAHCC1, ATP2B2, ITPR2, EZR, WNT5A, KAT2B, TMEM26, RAG1, NEBL, RDH16, ASAH1, SAXO2, APOBEC2, ZNF860, DEFB132, ETS1, HBG1, PRRT3, ESRP1, MAMDC4, KLF2, CPT1B, CACNG1, ZNF684, THNSL2, KANK3, TNNI3, CYP2C19, CD53, GAS2L2, ALDH1A3, GPR173, SCN4B, CERKL, LRRN1, RHOH, GLOD5, C5orf63, TNFRSF17, RUNDC3B, ZAP70, CPO, LOC391322, F5, LY9, DPP6, GAB2, TENT5C, PPM1E, MCF2L, AKNA, KCNAB3, CKMT2, IGDCC3, CAMK4, GSTA1, EPHA1, KEL, ABCG8, MYO7B, ABCB11, TLE2, TMEM72, GPA33, ESR1, TMC4, PROCA1, FHIP1A, MYL2, NLRP6, SASH3, PIK3C2B, HSH2D, NDST3, C6orf132, ATP2A3, KRTAP5-9, TMOD4, KATNAL2, MAP1LC3A, STK17B, HNF4G, FBXL12, CFAP69, RGS12, CPB2, EDNRB, COL9A1, TEX2, SERP2, TTN, AGXT2, SLC14A1, EYA2, CCNL2, IRAG2, HFE, ZNF135

Column: oncotarget-08-34534-s017.xlsx-high_grade_high-Genes_exclusively_upregulated_in_high-grade_cancers_compared_to_low-grade_cancers_in_a_single_cancer_type
Caption: Moreover, we identified a number of genes exclusively dysregulated in a single cancer type (**Supplementary Table 31**)
Genes (2186): CLDN14, CFLAR, LRRC20, ACTN3, TMEM270, PIWIL4, PHLDA2, EMP1, POLR3G, SLC2A13, IARS1, USP14, CHST7, AMZ1, PROB1, MAN1A1, FAM220A, GATA6, STK32C, CBL, NBPF14, LGI3, CENPN, PLOD2, TM6SF1, QSOX2, USP12, C1RL, AGT, DOCK8, KRTAP2-2, MAPK8IP2, PRDX6, SPRY1, GAGE2E, MX1, GTF2H3, RARRES2, PALM2AKAP2, LAMC3, MSANTD3, UAP1L1, BEX1, ANKRD1, SLC9D1, ZNF311, PDIA5, DEGS1, NAMPT, DOCK3, KLHL38, RAD23B, BFSP2, LPAR4, MCM6, RNF24, PCDHA2, DNMT1, DONSON, SLC16A7, TMEM17, TMCC2, KIAA0408, TPTE, NXPE3, UNC13D, TMEM65, GLP2R, CCDC117, TAP1, MGAT3, COPRS, RAB34, ZNF572, SUSD4, UBE2S, ROBO3, KLRF1, PKIB, RHBDL3, GLCCI1, TAC1, CCR10, DYNC1LI1, TMEM109, CFB, CD276, DBF4, CLEC12B, SIX3, BEGAIN, SAMD14, S100A3, GRPR, NXPH2, CCKBR, HTR6, ISG15, TUBA1B, ITPRID2, SMCO4, SLC5A5, GPRASP1, FOXI3, GLS, CCNT1, MRPL33, METTL24, NCR3LG1, TBC1D16, MYADM, NOCT, EMILIN3, SLC10A4, CLEC4A, JAM2, NLGN3, DUSP3, TIGD3, SORCS3, HENMT1, DLEU7, PVR, TAOK1, SIX6, UCHL5, PRDX4, SLC13A3, CHST10, RAC3, PRNP, MEIOB, PELI2, CLDN1, KDELR2, DCANP1, MATCAP2, ZFP82, NSD2, ADRA2B, H2BC21, ANPEP, PACC1, EFNB2, NPTX1, CTSF, BTBD19, MT2A, WNT9B, NUP210, FMNL3, TDRD12, TNNC1, PRELP, NPR1, WNT1, FGFR1, PRDM5, CARNMT1, RAD18, PBX1, RNASE3, BRCA1, TMEM139, VCAN, KLF12, ADGRB2, ACBD3, SLC12A2, WEE1, KCTD12, ZBED3, NANP, SSRP1, ARHGAP4, NR5A1, PXMP2, SH2B3, FOCAD, CDKN2B, MPO, LOXL3, SNX16, DDAH2, GTF2A1, DRC10, STON1-GTF2A1L, FIGNL1, XXYLT1, GALR2, FNIP2, TRIM44, IL6ST, TMPPE, TMSB4Y, CFAP91, FSD1L, IL15RA, C1QTNF12, KIR2DL3, LDAH, CHST15, KIAA1549, SLC12A3, PPM1K, ELOVL6, LMCD1, HLA-B, CAMK1, RPA3, POLE3, TCF15, IL17REL, RNF212, COXFA4L3, RDX, C4orf46, RRM1, WDR31, PRELID2, B3GALT1, PCDHGA1, SMC6, GSX2, HOMER1, B3GNT2, HCN4, SPP1, SEL1L3, ZSCAN23, IRF8, C3orf70, TAS1R3, ASCL4, PNMA1, LIF, SPATC1, XPNPEP2, LIN9, AFAP1L2, TRAF1, CCDC169, TTC24, ITGB8, MED22, WDPCP, CARD16, GAGE2C, CCR6, TMEM119, VCX3A, ETV7, CCDC167, CALHM5, FAM114A1, GOLT1B, SVIL, FAM151A, CERS6, NETO2, HMGCS1, SUSD6, NUP160, STEEP1, BSND, ELF4, GBX2, PRR16, H1-5, TMOD2, STAB2, LHFPL4, A4GNT, TDRD10, ANXA6, XK, SELENOV, TEX2, OAT, S1PR4, HCLS1, KIAA1958, SEMA3C, PENK, GAGE13, TNNI3, FXYD1, PLAAT5, SOX30, JAK2, TLCD5, LRRC42, TIAM1, ENTHD1, PAFAH1B2, FADS1, DCHS1, MYO1B, RALYL, TBCEL, GIMAP5, NPPC, PRKD1, TMEM132C, DEUP1, DCUN1D5, YIPF6, VRK1, TGFBRAP1, PLBD2, EYA3, TMEM121B, ZNF98, P4HA2, H2AC11, DKKL1, ZNF229, APOL3, MERTK, PCSK2, S100A10, HMCN1, TTLL4, FLVCR2, NKAPL, RAD51C, PTP4A1, LHX9, SH2D1B, CLDN11, VWF, CDV3, ADA, COX6A2, AMN, SCT, ADGRE3, OSGIN2, EAF2, TSPAN5, GPN1, CNBD2, DYNC2I2, SGPP1, ECE2, NKIRAS1, PDXP, COLGALT1, BTN2A2, CD300LB, CLU, KCNQ2, ARHGDIB, CTSZ, FGF10, MYOC, ILRUN, KRT36, ZFP42, BRINP3, ILDR2, TMEM106C, TIMM8A, HELZ2, CHST3, RNF213, EIF3C, PDGFRB, CYP4F8, CALU, MMD, LYPD6, NLN, A2M, CCR7, CEND1, ST14, PIGK, ROS1, TIMP1, DIAPH2, AFAP1, ERC1, TIMD4, LTC4S, CREB3L3, GUCY2D, TDRD9, CDCP1, WDR88, TTC39B, NTAQ1, MCTP1, CD302, NLRC3, SLC35D4, MORC4, FMNL2, PARD6B, SPARC, KIF26B, BHLHA15, AMD1, CDC42EP1, NKX2-8, ARSB, KIAA0040, ADAM8, DAPK2, ARL5B, IFIH1, PCGF6, NTRK1, MYADML2, ARMC9, H2AC7, PLAAT1, CLEC11A, SNX30, SYT10, SLC9A5, FGD2, TYRO3, FAM161A, SCN1B, CEP57L1, DARS2, CT55, PMEPA1, F2, LATS2, LAMP2, ABTB2, CACNB2, NHSL2, ZFTA, NEUROG2, SULF2, POGLUT3, PCDHA1, RNF130, OTX2, PCLO, SUV39H2, FRAS1, MDFIC, DSN1, ZMYND15, CORO1C, HSPA13, LEP, SELENOM, SBNO1, ARHGAP15, ITPR1, PEA15, SURF4, FAM171A2, ACOT9, ARHGAP22, MLNR, COA7, FGF12, QNG1, TMEM64, MXRA5, NEURL1B, IL32, IL13RA1, TUBB2B, SEC11C, AVL9, PDIA4, MEDAG, SLC16A6, TRIM59, PTPN12, VAV1, CLC, IL7R, NRIP1, PLTP, MPZL1, LMNB2, MBTPS2, GTSF1, AP1M2, SRL, SPRY4, SLFN11, CENPV, CCL3L1, KCNJ16, SLC30A6, SLC25A43, KCNIP1, EFNA2, KLHL13, UGCG, AARS1, HEATR9, CLDN18, CELF2, TEAD1, UGT1A10, TMEM156, EGR4, PCDHGA4, ENPP6, CLIP2, CHML, ANGPTL7, PDE10A, TMEM121, ANTXR1, HHIPL1, CCL22, FAM216A, LDLRAD2, HCAR2, GPHA2, B3GNT4, VAMP5, GIMAP6, TCF4, HACD4, DEPP1, RTN4RL2, SH3KBP1, NBPF15, PLEKHA8, ARHGEF17, TMEM200A, AKR1B1, SLC24A2, TPSG1, HERC6, IFI6, PGD, AICDA, FBXO39, CEP19, TPM2, CLPB, ABCA2, GYPE, TRABD2A, EFEMP2, C8G, PGBD1, EPHX4, SLC25A52, HAS2, CD99, SPOCK2, TPM3, TAGLN2, SPATC1L, PLEKHG4B, ZNF157, SSPN, H2BC26, KLHL9, MPV17L, C1QTNF2, CCL2, CITED1, C5AR1, ANP32E, PROK2, TUBA1C, KCNK9, GLDN, CLEC4E, FECH, NLRP7, CCDC136, SETD7, BCL2L12, KIAA0319, FUT4, CHAD, PXK, FBXL18, KITLG, ISG20L2, ZW10, ASAP3, LSS, MYOZ1, WWC3, DAW1, VDR, CERCAM, H2AC15, ICOSLG, IMPG2, CCSAP, NREP, NCAN, KCNK17, MAPK8, OGFRL1, TIGAR, TGM2, TNMD, NR2F2, EBF1, LRRC58, TOR1AIP2, ROCK2, PHACTR1, MYBPC3, RCN3, ADAMTS7, IGSF10, CD47, BLTP3B, ZPBP2, CCDC141, PRKAR2A, CD4, ACSL6, TCEAL7, PGAM5, GCSH, HELB, GAGE8, LEPROT, SEC23A, SLC30A1, F2R, MSH6, NICOL1, MAPK12, IRAK1, SIRPB1, NXPH4, EFS, REEP1, BICD1, ANXA3, ATP6V0E2, OXER1, LTBP2, SLC39A7, PRDM1, ZSCAN18, CHRNA6, PDLIM2, IFT56, DAND5, IDI1, GAGE12F, SGTB, PUS7, H2BC17, ANGPTL8, NFE2, ZNF793, CCDC158, POU6F1, SLC35G1, IL18RAP, KIRREL3, CASP5, FOXN2, CCDC163, SZT2, RHOBTB1, FAM168A, TMEM200C, PLOD1, SYNE1, EMILIN2, C14orf39, MTMR12, RELL1, RETSAT, ZIC1, GOLIM4, DNAJB4, ANKRD36, GNG12, FOXRED2, TUBB4A, OSBPL6, CHSY3, SLC38A7, MEX3B, TNFSF4, CEP135, LRRC14B, CCT4, CDH6, TTC7A, GPC5, BRME1, TXNDC5, MAB21L1, BMP2K, HMX2, DCLRE1B, ATP10A, ZNF135, RFX8, VCY, TBXAS1, ANKRD2, SSTR3, RNF169, CACNA1E, PLA2G5, MOB3B, BIN1, GRP, SCN2A, FAM219A, PRPS1, PIANP, BACE1, C5orf58, ADAMTS3, FZD1, KATNAL1, CLEC18C, IKBIP, KANK4, CLDN16, XKR9, RAB27A, POLA2, GPATCH4, CLDN5, SEC24A, SEPTIN4, ISG20, FAM221A, TRIM43, PIGS, MMP16, FRMD6, RIGI, SLC35G2, TCEA3, PDGFC, PAFAH1B3, MMP25, NECTIN3, OLIG1, CHSY1, TMEM132B, ARMC12, BTBD17, ACAN, TPST1, IGSF21, TDO2, ASB9, RECQL, ATP2A3, PRRG1, SOAT1, LINGO1, TNFRSF1B, PARP1, SNX24, SSX2IP, TM9SF2, MYOF, RIMBP3, CRIP3, OTP, GCSAML, SGCB, NPC1, ARRB2, HIP1, LRFN1, SYNE3, RBM7, ADCY2, YWHAG, GIMAP1, LXN, CEBPA, MAPRE2, NIBAN3, ABCA4, ZNF835, YWHAH, KCTD7, RASGRP1, PPEF1, CTSL, SLFN13, ZRANB3, PDE7A, TMEM215, FGA, TOX2, GSTCD, IFITM2, RAB30, NYAP1, TSPAN32, MAFA, PLCXD2, GIMAP7, PLAC9, SLC35F3, CCL4L1, RNF19B, MASTL, TMOD1, HIVEP3, GPX7, P2RX2, RGL4, ARHGEF26, CNTF, RFK, MFAP4, PCDHB3, MAB21L2, ST8SIA5, APBB1, WIPI1, SSR3, C1orf216, IRAK2, RASA3, CT45A6, MCOLN2, AGAP2, NFIL3, TRIM37, KCNMB4, ADIPOQ, MTHFD1L, NMT2, PCDHA8, CD83, KNSTRN, SIRPA, USP32, POLD1, PANK1, HTRA1, LDOC1, SFMBT1, HEATR5A, FEN1, WASF1, PRSS50, SLC31A1, VGLL3, BLVRA, ODC1, MCL1, RTN2, IFITM1, ZNF382, CELSR1, SHISA2, C9orf40, CATSPERG, TNFRSF11A, TNFAIP3, TMPRSS15, WASHC5, NTM, CHD1L, SAMHD1, HRK, PDZD4, WARS1, TRPV2, MICAL2, PEDS1-UBE2V1, ST8SIA2, NLRC5, NAB2, HRCT1, PTCHD1, S1PR2, SYDE1, NCAPD3, LDHC, ZFP92, PITPNM2, PIRT, GPR176, PSMD11, SLC25A25, ABL2, LZIC, HSPA5, FGG, RASL12, KCTD8, SP9, SPINK8, AFAP1L1, ADGRL2, HOXD8, EMC1, INPP5J, KLB, B4GALT5, NBPF4, DRC9, STK38L, MMP8, OSBPL11, ZCWPW1, HEPH, RIMS4, ACRV1, ANTXRL, MCFD2, ADAMTS10, H2AC6, C12orf56, KIF5C, TNS1, CLSTN2, SIGLEC16, STRBP, IFRD1, FAM110B, LNP1, TRPM2, STMN1, YPEL4, DSG2, FILIP1L, GARIN5B, SRXN1, GABRG3, P3H3, ACVR2B, CSF1, APBB2, MPP1, ODAPH, NDE1, CAMK1G, SNX32, PHOSPHO1, RFC3, EPHA8, KLF14, PECR, GTF2E1, ANKRD53, FRRS1, TMEM131L, TIPE1, ZNF467, PCNA, NLRP4, H3C6, AMOTL2, VAV3, IRF2BPL, NCK1, NOTCH2, LRRC75A, SIM2, ADGRA2, IGFBP3, FABP7, NLRP12, FAM241A, CMYA5, STARD8, KLRK1, LAMA4, HABP4, CHN1, XPOT, TPM1, MT1A, CDON, ECSCR, RUFY4, BLMH, TNIK, SEPTIN5, NEDD9, RAN, CCZ1B, PLCL1, CEP112, ZNF28, RNF115, STATH, TCAF2, KRT86, CNN3, TMEM236, BMP8A, CD274, SMTN, CRACD, SAP30, CYTL1, DNM1, DKK3, SYCE2, ADAM17, CSF2RA, XIRP1, ICAM4, SLC2A14, UAP1, TMED5, CTXN1, FGD6, SLC30A4, MSH2, CRY1, TXLNG, SLC41A1, PHLPP2, TAF7L, NTRK3, METTL13, MAP3K15, RAD51D, MMP23B, SLC39A8, ELK3, LPXN, HLA-C, CENPP, PLCL2, ZNF460, GALNT3, LAP3, VWDE, C10orf67, NRP1, NPFFR2, TGIF2, ECHDC3, ADCY7, SYT12, DCLK3, LGI4, FUOM, RALBP1, RPL39L, LRRC8B, SUSD2, SHTN1, IFI16, SERPINB9, KLHDC8A, PPP1R3B, FZD4, NEDD1, CDK5RAP2, HEG1, FOXA3, RPN2, ELMO1, VSTM4, SFTPB, SLC41A2, PARP9, LY75, BMAL2, POU3F3, CRISPLD2, DGKG, MYH10, KRT25, IL1RAP, HAGHL, PCDHAC1, SPINK13, NTMT2, DIO3, ZNF469, TAFA3, RPS6KA5, CLIC4, TMEM255B, ANGPTL2, SAE1, FBN3, GPR68, PLS3, PSMB9, TNS3, TBL1Y, CAVIN3, ROR1, PDE6A, EAF1, CDH24, H4C9, C20orf141, CHKA, DUSP15, CRLF3, FBLN5, JUN, DACT1, PCDHGA9, YKT6, SDC3, H2AZ1, SLC2A3, TMIE, TRIM63, STMN2, TRIM17, CASP4, EMX1, ABCB5, TTYH1, PRR19, SFT2D2, PKP2, APBB1IP, UPK3B, MCTS2, KCNJ5, CGAS, PDE1B, PLAAT4, PGM3, P3H2, ARHGAP24, UGT3A1, DOCK11, HCAR3, DUSP5, H2AC12, HSD3B7, P2RX1, CAPN2, LRRIQ3, DDX21, CHRD, SCYL2, PNMA6A, STEAP1B, LTBP1, CHEK2, ZSCAN2, TLR9, DPYSL2, SNTA1, H3C8, CHIT1, SSX2, TPP1, KIF1B, TMEM171, CCDC71L, UBE2V2, MAGEH1, HAT1, HFM1, PAGE1, SYT15, CD52, DNAJB9, SNX8, CERS4, ITGAX, IL17RE, PANX1, PBX4, ATL2, TCP11L1, TGM7, CX3CL1, PGM2L1, PADI2, VENTX, PTGIR, WNT5B, SLC4A8, MNS1, PLAT, FRMPD1, AJM1, GRIA1, MOCOS, PRPH2, TMPO, GALK1, H1-0, ANXA2R, FPR1, IFT122, RGS16, TMEM176A, UHMK1, PRH2, SCHIP1, PKN3, GPRC5B, CYP51A1, S1PR3, ELOVL5, HACD1, ORAI1, RFXAP, OLFM2, STT3B, GMCL1, CXXC5, GPR161, KIF24, SKA2, IRAK3, FUT1, RCC1, ZNF679, TMEM106A, CSE1L, PLSCR4, DOCK4, MYO1E, TULP3, SMYD1, CNGA2, FGD1, PRDM6, GRIK4, CNMD, PRDM11, ZNF454, VCX2, MROH6, SORBS1, RAB32, RADX, GAL3ST3, DIPK1C, MEST, MCHR1, CTNNA3, SPTY2D1, RNF144A, NT5DC3, CENPL, THY1, PAX3, H2BC13, MAF, SLC12A7, DENND1A, LHX4, HAVCR1, STC2, LRRCC1, ADGRL1, PLCXD1, POU2F2, CSRP2, DAB2, LRIG3, PLBD1, KISS1R, SH2B2, FBXO48, SPART, ALDH1A1, FAM163A, KIF1A, TNFSF9, TENM4, KRT81, FPR2, STK39, LAT, SLC29A1, EBF2, LYN, FLVCR1, CEP170, AQP11, XCR1, SOHLH2, THBS1, OPRL1, PCDHA7, KIFAP3, SMIM3, CLIP4, KLF11, MYH7, GPHRB, EPOP, RNFT1, PSORS1C1, FKBP9, MAMLD1, PAGE2B, CCDC102B, NEU3, NUP153, DRAXIN, POU6F2, MOV10L1, FTL, CPB1, FBXO32, FANCG, GRK5, ANKS6, SGIP1, CYP19A1, NAT16, FBXO45, LDLR, TMEM132A, APOB, GAB2, MATN3, PLXDC1, SMG8, DYRK3, CREM, LRP12, PCDH18, STARD4, ITIH1, NIPA1, POU3F2, N4BP2L1, SMC1A, TRPC3, ADAMTS16, RAB23, H2AC17, ARHGAP20, ARHGAP21, CNTNAP5, IFNL1, THBS2, TMEM263, PMP22, SLC25A51, PUM3, PARVB, PPP1R12B, PRTFDC1, RFX3, COX7B2, SLC9B2, CCL3, PDPR, REV3L, VCX, GRIA3, GPSM2, SCX, SUZ12, H3C14, ZIK1, ZNF257, KIAA1210, NINJ2, ADAM21, ZNF285, CLCN4, FAM241B, NFATC1, FFAR3, RTN4RL1, RAPSN, BPIFA1, MCCD1, FER, LIMD2, NUMBL, NT5DC2, LDLRAD3, SACS, LGALS1, PDZD8, FERRY3, DCBLD2, PLK2, P3H1, RTN3, TARS1, SEMA6C, MGAT5B, PTGES, EML1, KIAA1614, ABI3, SPARCL1, CXorf65, BCAR3, KLF10, ZNF512B, TACR2, CCDC186, LRP3, SMIM13, SLC9A9, SLCO2B1, LIPC, ZFP69B, XAGE1B, PON2, GPR84, MYH11, INSM1, PSMD2, VEGFD, PDLIM4, GIMAP4, GPATCH11, CEP97, SOCS7, PRXL2C, ZNF281, RRAGD, PLEKHO2, CNPY4, CDK6, FBXO10, STMN3, CLEC4D, COL18A1, TGIF1, PDGFB, H4C8, ANGPT1, CCN6, IRF1, CALCB, IL1B, FAAP24, LPIN1, ATP11A, STXBP1, YARS1, ENPP2, AGO3, CELSR3, CLEC18A, AIF1L, CLCN5, QKI, RHPN2, PDZK1, ATL3, BMP8B, HRH2, VMO1, CCDC102A, NAV2, HK3, GPR173, TMEM39A, CTSK, TANC2, ANKRD33, GIMAP8, FAHD2B, FIRRM, MPHOSPH9, SLIT1, KLF7, FLT3LG, MAPK8IP1, FBXO41, FAM171A1, ZP3, MYO7A, FCAR, JADE1, CXCR4, MGAT5, PTPN5, RFX4, TMEM92, ZNF667, DDC, CHAC2, RABGAP1L, ESPNL, NACAD, HPS5, FITM2, RUSC2, TRPS1, H2AZ2, PDE4DIP, OSBPL8, LRR1, CLEC18B, KHDC1, ZNF556, MMP14, DRD2, ZNF532, MOB1A, CAGE1, LMOD1, HES7, CDC26, TRIM9, TMEM47, CHAC1, PREX1, UNC5C, NPTX2, ST6GAL1, GPM6B, SLC24A3, RIC1, KLHL5, SNTB1, RMI1, KIF20B, LAYN, MAD2L2, GPR180, SSBP2, RAB3IL1, COL16A1, TFPI, EFNB3, UBE2E2, ZNF423, PTGER4, CPLANE1, LAMC1, PPDPFL, MYOT, SLCO3A1, PLEKHG2, CASTOR2, SEC22C, NCF2, IRX4, KLF1, SNX29, CLCN2, DPEP2, NLGN2, ARHGEF33, FGF11, GLI2, EPB41L2, PXDC1, PURG, PPT1, GRIA4, SYNE2, MAGED1, UCK2, INSYN2A, ASIP, H2BC12, PNMA2, DNA2, PAGE2, AFP, BMP1, LOXHD1, BACH1, LILRA5, CCDC28B, PYGM, ERN1, SERPINH1, CDCA4, AMER1, TSPAN4, ASXL2, PTPRJ, FAM20C, TMEM170B, SMC2, PID1, SCG5, PLIN2, PIK3CA, H4C14, NFATC2, SLC39A14, TP53I3, CALM2, ZNF519, INSRR, FKBP14, RC3H2, EHBP1, MYEF2, LHFPL3, HPCA, MAST1, STPG3, METTL4, SPTSSA, RRAS2, NUTM1, ERC2, TRIM50, MACF1, RGPD1, MCEMP1, SLC31A2, OXCT1, MMGT1, PPP1R18, HSPA8, DNAH14, GKAP1, EGFR, BLK, H2BC15, PDIA6, XAGE2, PHOX2A, PRICKLE2, NBPF9, IFIT3, GCKR, FUT7, ARHGAP31, CXCL16, ARPIN, BMPER, CYFIP2, SCARA5, P2RX5, CDH2, COMMD2, TGFBR1, CTNND2, RPS6KL1, ERCC6L2, PKD2L1, CCBE1, FAM171B, CYP2F1, TMIGD2, CNTN2, CMPK2, LRRC1, PREX2, HEPACAM, ACTC1, TAP2, GNA12, SIRT4, HPN, CYP2S1, KRT18, AGTPBP1, CYTH3, H2BC18, H1-2, PCDHB2, TUBA1A, POM121L2, ABCA1, SRGAP2, TEX26, GLIS3, ENO3, CIROZ, ADAMTS12, CRIP1, ESRRB, NES, TMEM240, CCDC69, SYCP2L, FHOD1, SMS, MMS22L, KIF25, MAP3K20, SEMA4F, HIPK3, TMED3, LIMS2, GAGE10, BATF3, RENBP, ACE, SORCS1, TAGLN3, GTF3C4, SMC3, STX5, PCDHB5, CCN2, SOX2, PAPPA, SLC7A2, LOXL4, ARHGAP25, RASAL2, PRKG1, TNFRSF8, BAALC, TLCD1, AK4, GPAT2, TFAP2E, CHST8, ITGA11, ZNF714, CACNB4, NFIC, PPP4R2, TXNDC16, SCARA3, RAB26, STAG1, ECI2, ERO1B, CEP128, NABP1, TBC1D31, EGR1, GSN, ADISSP, KCNF1, CLDN19, EPHA2, PCDHA3, SHROOM3, RLN1, MFHAS1, KPNA2, ASGR1, RASSF1, HFE, FKBP10, CNGA3, ENTPD1, H1-3, STK32B, MFGE8, AVIL, SVIP, UTS2R, GEMIN2, NEK6, LGI1, MT1X, ACO1, NRM, STK3, RYR3, MARCHF8, SEPTIN11, AK1, KATNAL2, PDE5A, GRIN2B, MYBPH, APOBEC3D, EVC, HSPA12B, TRPC4, RUNX1, CCND2, GSE1, ADPRH, ATG4C, TNXB, LRP1, TCF7L1, CFD, GPR63, CEP78, LRRC59, CCNYL1, YPEL1, KPNA4, ENAH, COQ2, PEAK3, HOXC4, SLC25A40, FERMT3, ACTBL2, PC, ABCC6, SUSD5, C5, HNRNPR, RNASE1, SANBR, MEF2C, SYT5, EPHB4, H3C7, TRIM6, CSGALNACT2, CCPG1, ZIC4, SYDE2, OAS2, STOM, NMB, FN3K, KRTAP2-1, COL6A1, ARHGAP45, IL27RA, FRZB, HCN2, TREML1, ARID3A, SAMD9L, DNAJB11, RIMS1, ELMOD1, STC1, TARP, OSBPL10, TAFA4, GFPT1, DENND1C, DCSTAMP, ASAP1, XYLT1, CD300E, ORAI2, SMO, ZNF521, TERT, PRKCI, RTKN, BEST1, EID2B, KLHL14, IL17RB, UNC45B, CLEC2B, KRTAP2-4, CCDC144A, GLI3, H3C3, RASSF3, SLC38A5, TAF13, PMFBP1, JCAD, HSPG2, RND2, JDP2, GABRE, PKN1, TNF, KCNE2, IL16, FOXG1, LAPTM5, OSTC, OTUD6B, NBPF6, YWHAQ, RAD54B, KCTD17, TWSG1, SEC23B, PKNOX2, CPAP, MCOLN3, PROS1, ACVR1C, TRARG1, CISH, GPR37, GLT1D1, KLF9, MTCL2, BRI3BP, PCDHB16, OR56A3, ZDHHC14, SLC39A4, MRC2, VGLL2, ZBTB32, CKAP5, HDGF, LRRIQ4, CT45A3, PLD6, IPPK, NKX2-4, YY2, ADAMTS4, FATE1, CRP, PALD1, IFITM3, CDC42EP3, LIPA, XYLB, HEXB, MYOCD, DCK, KIAA1586, IFIT5, ARL13B, NOL4, MYC, PIP4K2A, MTCL3, HAND1, CREB5, HYOU1, ACP5, CLIC1, NLRC4, IL18BP, ANXA5, FADS2, PNPLA5, PPP1R2B, FNDC4, RAP2A, GPC3, GLIS1, ALYREF, SMCO2, PDCL2, SOWAHD, CAV2, TMEM176B, COL11A1, NTSR1, CCN1, ZNF93, FER1L5, PIP4P2, HMX1, NRAS, ARL5A, KSR1, DYSF, PLXDC2, H2AC16, CPXM1, SEMA3A, ALOX5AP, FAM43A, GTF2A1L, WNT9A, ZNF716, SOBP, EHD2, RAB9B, CCKAR, KLHL1, TRIO, MAPK11, NFIX, GCLM, KIF7, ANKRD13B, CLCNKB, TAMALIN, ZC3H12D, ZNF280A, HMOX1, TMEM229A, LIN28A, CDKN1B, PMP2, GGCT, GRIN2A, NEB, P4HA3, MLXIP, GALNT18, SAC3D1, FADS3, RGS10, ADGRB3, TFDP1, CHAMP1, MACROD2, G6PD, SLC4A5, PIM2, CUZD1, RIPOR2, STK26, ITGA2B, POPDC3, ACAP2, ZNF541, DEPDC7, OPN1SW, CDKL5, GPSM1, PPP2R3A, SCAND3, ATP11B, SKIL, DOK3, RLN2, LILRA4, USP13, SLC1A5, RAB31, BHLHE22, CLEC4G, UBE2L6, CD109, BSN, NEMP2, C11orf21, FYN, RNF182, TLN2, TXNRD1, OSCAR, AMPH, CADM2, CD82, SASS6, CEBPE, BCORL1, RERG, C20orf204, LBH, EGF, GAL3ST4, MFSD1, LCP2, CAMK2N2, ATF2, PHEX, POPDC2, USP18, F11R, RFLNB, ST3GAL2, NHERF1, TCAF1, ADAM11, HLA-G, TEX30, ADAMTS2, TDRKH, NPY4R, KANK2, PIP5KL1, CCDC18, SLC22A17, PASD1, CCDC112, XKR5, SGMS2, FAM178B, C1QTNF1, FBXO27, TRAM2, FASN, ATF3, PCDHA4, ALDH1B1, DOP1B, DENND2A, GP1BA, POLA1, MB21D2, L1TD1, DMRT2, IRS2, ENPP5, KCNAB2, CSMD2, POGLUT2, TES, ADAM19, FNBP1, PAX6, GFAP, CTPS1, KIR3DL1, CALCA, SQOR, CPNE4, PTPN20, ARHGEF6, CCDC110, OSR1, SLC16A8, KDM1B, SEC24D, TCF23, GLT8D2, PRKAR2B, PLA2G4C, SHCBP1L, ITGAV, GALNT8, PLAGL1, ASAP2, TESK2, ARMC1, ADARB1, NR4A3, CUEDC1, RTL9, HECTD2, CPD, JAZF1, TMEM38A, NUDCD1, MATN4, ZNF385D, B3GNT5, STRN, COL13A1, DUSP8, HDX, UNC80, VKORC1L1, LHFPL6, JAG1, PTCH2, ALG10, NCS1, VCX3B, STX2, TCN2, KIF2A, RBP3, EXOSC3, SLC5A6, REM1, EID3, DENND5A, CD1D, GAB4, RIMKLB, SENP2, PRKCQ, SEZ6, HIC2, NCEH1, MUSK, CYSLTR1, MAP4K4, ADCY6, SH3PXD2B, C17orf107, MBOAT4, TBX20, PPM1J, ARID5A, PER1, RAX, PIK3AP1, GPR132, GATC, LINGO2, ZNF569, CATSPERT, STAB1, CEP152, RAPGEF1, SPTA1, DKK2, TCFL5, SPIN4, ASIC3, SCARF2, VAMP7
